Source: Rummagene, which extracts columns of genes from supplementary tables. Genes are given as human symbols even where the study used another organism, and not in the table's order.

Genes (20): ACAD9, ATR, CYP11B1, EDNRB, FASTKD2, FOXN1, HEXB, IQCB1, ITGA6, IVD, LMNA, LRPPRC, NTRK1, PTEN, RAB3GAP1, RAPSN, SIL1, SLC22A5, SLC35D1, STIM1
Column: 12881_2015_246_MOESM6_ESM.xlsx-SupplementaryTable3_txt-Gene

Genes (20): ALG6, CFTR, COQ2, DLD, FASTKD2, FH, FKTN, GBE1, LIFR, MMAA, MMUT, OXCT1, RAB3GAP2, SLC17A5, SLC35D1, SUCLA2, TLR3, TMEM67, TRIM37, TTPA
Column: 12881_2015_246_MOESM3_ESM.xlsx-SupplementaryTable2_txt-Gene

Genes (19): CASP1, DCDC2, EYS, FGFR2, FHIT, HIPK3, IRF6, JAG1, KLKB1, MME, MYBL1, NSD1, OCA2, PAH, PITX2, PTK2, SETX, SMN1, SMN2
Column: 12881_2015_246_MOESM2_ESM.xls-Sheet1-Unnamed_2

Paper: PMC4625734
